Gene lists read by software from the paper's tables and supplementary files (Rummagene). Names were converted to human gene symbols, whatever the organism studied; row order is not kept.

Genes (63): AKAP8L, ALDH3A2, ARPC4, ATP1A1, BZW2, CIAO1, CIAO2B, CLN6, DNAJB6, DNAJC16, ECH1, FARSA, GGT7, HAX1, HK1, HSPA6, IDH2, IFT172, IFT20, IFT22, IFT25, IFT38, IFT46, IFT52, IFT54, IFT56, IFT57, IFT70A, IFT74, IFT80, IFT81, IFT88, LAMP2, MAD2L1, MAGED2, MGST1, MSH6, NANS, NARS1, NEK9, NME3, RAD23B, RAP1GDS1, SDF4, SFXN4, SGTA, SLC25A13, SLC25A22, SLC35E1, SLC3A2, SLC7A11, SLC7A5, SPTLC1, SSR4, TMEM165, TMOD3, TMX1, TUBB4B, TUBB6, TWF1, U2AF1, UNC45A, XPOT
Column: ncomms11491-s7.xlsx-IFT27_IFT88_results_chi2_all_su-gene_name
Caption: Supplementary Data 6EPASIS analysis of the IFT-B complex Summary of EPASIS data for the IFT-B complex. Shown are the correlations to the IFT-B sub-complex templates for all detected proteins as well as standard deviations

Genes (42): AKAP8L, ALDH3A2, ATP1A1, CLN6, DNAJB6, GGT7, HAX1, HK1, HSPA6, IFT172, IFT20, IFT22, IFT38, IFT46, IFT52, IFT54, IFT56, IFT57, IFT70A, IFT74, IFT80, IFT81, IFT88, LAMP2, MAD2L1, MAGED2, NME3, RAP1GDS1, SDF4, SFXN4, SLC25A13, SLC25A22, SLC35E1, SLC3A2, SLC7A11, SLC7A5, SPTLC1, SSR4, TMEM165, TUBB4B, TUBB6, XPOT
Column: ncomms11491-s7.xlsx-IFT27_results_chi2_all_subcompl-gene_name

Genes (18): CIAO1, DNAJC16, IFT172, IFT20, IFT22, IFT25, IFT38, IFT46, IFT52, IFT54, IFT56, IFT57, IFT70A, IFT74, IFT80, IFT81, IFT88, UNC45A
Column: ncomms11491-s7.xlsx-TabelS6_IFT27_IFT88_results_chi-gene_name

Genes (924): AAK1, AAMP, ABCD3, ABCF1, ABI1, ABLIM1, ACSL1, ACSL3, ACTR10, ACTR1A, ACTR1B, ADRM1, AFDN, AGAP1, AGMAT, AGPAT2, AGPAT3, AHNAK, AIMP1, AIMP2, AKAP12, AKT1S1, ALKBH2, ALYREF, AMER1, AMOTL1, AMPD2, ANAPC7, ANKLE2, ANKRD13A, ANKRD34A, ANKS3, ANKS6, ANXA5, AP2A1, AP2A2, AP3B1, APLP2, APMAP, ARFGAP3, ARHGAP19, ARHGAP26, ARHGAP44, ARHGDIA, ARHGEF6, ARID3A, ARL15, ARL2, ARL2BP, ARL3, ARL6, ARPC3, ARPC4, ATAD1, ATG2B, ATP2B2, ATP5PD, ATP5PO, ATRX, ATXN10, AURKB, B9D1, B9D2, BACH1, BAG3, BAIAP2, BBIP1, BBS1, BBS12, BBS2, BBS4, BBS5, BBS7, BBS9, BBX, BCKDHA, BCR, BDH1, BLM, BLOC1S2, BLTP3A, BMAL1, BUB1, BUB3, BZW1, C3, CALM1, CALR, CAMK2A, CAMSAP2, CAPZA1, CAPZA2, CAPZB, CARMIL1, CBS, CBY1, CCAR2, CCDC122, CCDC150, CCDC28B, CCDC40, CCDC8, CCDC88A, CCDC93, CCHCR1, CCP110, CD2BP2, CDADC1, CDC16, CDC25B, CDC25C, CDC27, CDC7, CDH23, CDK11A, CDK16, CDK18, CDK20, CDK4, CDK5, CDR2L, CENPH, CEP120, CEP131, CEP170, CEP43, CEP44, CEP76, CEP97, CFAP161, CFAP20, CFAP410, CFAP418, CGN, CHCHD1, CHCHD2, CHCHD3, CHEK1, CHIC2, CHORDC1, CHPF, CHST3, CILK1, CIP2A, CLGN, CLIP1, CLOCK, CLPTM1, CLTA, CLTB, CLUH, CNOT1, CNOT11, CNOT12, CNOT2, CNOT6, CNOT6L, CNOT7, COBLL1, COMT, COPS2, COPS4, COPS5, COPS6, COPS8, COPZ1, CORO1A, CORO1B, CPNE3, CPSF6, CREBBP, CRNN, CRTC2, CRTC3, CS, CSE1L, CSNK1A1, CSNK2B, CSPP1, CST4, CTBP1, CTBP2, CTSA, CWC25, DACT3, DARS2, DCAF11, DCAF7, DCAKD, DCLK1, DCP1B, DCTN1, DCTN2, DCTN3, DCTPP1, DDHD1, DDX1, DDX17, DDX20, DDX24, DDX41, DDX5, DENND1A, DENND4A, DENND4C, DEPDC1B, DGKE, DHX9, DIS3, DNAAF1, DNAAF10, DNAAF19, DNAAF2, DNAAF5, DNAJB1, DNAJB4, DNAJC13, DNAJC8, DNAJC9, DNALI1, DNPEP, DOCK7, DPP8, DPYSL5, DRG1, DTNBP1, DYNC1I2, DYNC1LI1, DYNC1LI2, DYNC2I1, DYNC2I2, DYNLL1, DYNLL2, DYNLRB1, DYNLRB2, DYNLT1, DYNLT3, DYRK2, DZIP3, E2F4, E2F5, EAF1, EBF3, EBP, ECHDC1, ECHS1, ECSIT, ECT2, EDC3, EDRF1, EEA1, EFHC1, EFHC2, EFTUD2, EHBP1, EI24, EIF2AK1, EIF2B1, EIF2B2, EIF2B3, EIF2B4, EIF2B5, EIF3CL, EIF3D, EIF3K, EIF3L, EIF3M, EIF4E2, EIF4ENIF1, EIF5B, EIPR1, ELOA, ELOB, ELOVL5, ENDOD1, EPS15L1, ERC1, ERF, ERLIN1, ERLIN2, ESYT1, EXOC1, EXOC2, EXOC3, EXOC4, EXOC5, EXOC6, EXOC6B, EXOC7, EXOC8, EXOSC2, EXOSC4, EXOSC7, EXOSC9, EYA4, FAM110A, FAM110B, FAM117A, FAM117B, FAM53B, FAM53C, FANCB, FANCL, FBRS, FBXL19, FBXO45, FERMT2, FGD6, FKBP15, FOXO3, GAB2, GALC, GAN, GAPVD1, GBA1, GCN1, GDAP2, GDI1, GGA1, GID4, GID8, GIGYF1, GIGYF2, GIT1, GIT2, GKAP1, GLA, GLB1, GLRX3, GOLGA5, GOLGA6L2, GPAA1, GPI, GPS1, GRIPAP1, GTF2H1, GTF2I, GTF3C2, GTF3C4, GTF3C5, H2BC17, HAUS4, HAUS6, HAUS8, HCCS, HDAC1, HDAC4, HDAC5, HDAC7, HEATR1, HELZ, HIF1AN, HM13, HMBOX1, HMG20A, HMGB1, HOOK1, HSDL2, HSF1, HSPA1L, HSPA5, HSPBP1, HTRA2, IARS1, IDH2, IFFO1, IFT122, IFT140, IFT172, IFT20, IFT22, IFT25, IFT27, IFT38, IFT43, IFT46, IFT52, IFT54, IFT56, IFT57, IFT70A, IFT80, IFT81, IFT88, INPP5E, INTU, INVS, IPO11, IPO13, IPO4, IPO8, IPO9, IQCB1, IQSEC2, IRF2BP1, ITGAV, IVNS1ABP, JUN, KATNIP, KCTD3, KCTD5, KDM1A, KIAA0930, KIF13B, KIF18A, KIF18B, KIF1B, KIF1C, KIF2C, KIF3A, KIF3B, KIF5C, KIF7, KIFAP3, KIFBP, KLC1, KLC3, KLC4, KLHL7, KPNB1, KSR1, KTN1, LAGE3, LARGE1, LARP1, LARS1, LAS1L, LEO1, LIMA1, LMAN1, LMO7, LPIN3, LRCH2, LRFN1, LRRC47, LSM8, LUM, LZTFL1, MAEA, MAGI1, MAGT1, MAK, MAP3K2, MAP3K21, MAP3K3, MAP7D3, MAPKAP1, MAPRE1, MAPRE2, MARF1, MAST3, MAX, MBD2, MBNL1, MBOAT7, MCM2, MCM3, MCM4, MCM6, MCM7, MED1, MED4, MELK, METTL25, MFAP1, MICALL1, MICU1, MIMS1, MINDY4, MIOS, MKLN1, MLEC, MLF1, MNS1, MOB4, MON2, MOV10, MPRIP, MRPL12, MRPL38, MRPL39, MRPS17, MSH2, MT-CO2, MTARC1, MTFR1L, MTOR, MYL12B, MYL6B, MYO19, NADK, NAF1, NANS, NAV1, NCAPG2, NCKAP1, NCKAP5L, NCLN, NDE1, NDUFA10, NDUFA3, NDUFA5, NDUFA9, NDUFAF3, NDUFAF4, NDUFS1, NDUFS2, NEDD1, NEK1, NEK4, NEK5, NEK7, NEURL4, NF1, NFKB1, NHERF1, NHERF2, NINL, NIPSNAP1, NISCH, NKAP, NKRF, NME7, NME8, NMT1, NOLC1, NOMO1, NOPCHAP1, NPHP1, NPHP3, NPHP4, NRXN1, NSDHL, NSF, NTPCR, NUDC, NUDT5, NUF2, NUFIP2, NUMBL, NUP107, NUP133, NUP160, NUP205, NUP50, NUP88, OBSL1, OCRL, OFD1, OGT, OIP5, OLA1, OPA1, OSBPL3, OSBPL6, OSGEP, OTUB1, P4HA2, PA2G4, PABIR2, PACS1, PAFAH1B1, PAFAH1B2, PAK4, PAM16, PAN2, PAN3, PANK2, PATZ1, PCDH9, PCGF3, PCGF5, PCK2, PDE5A, PDF, PDLIM1, PDLIM7, PDZD11, PFKFB2, PFN2, PHB1, PHB2, PHF21A, PHLDB2, PHLDB3, PIBF1, PIGS, PIGT, PIGU, PISD, PITRM1, PKD2, PKN3, PLCL2, PLEC, PLEKHA5, PLEKHA7, PLK1, PMFBP1, POLL, POLR2E, POM121C, POSTN, PPA1, PPIH, PPIP5K2, PPM1H, PPP1CA, PPP1CB, PPP1CC, PPP1R7, PPP2CB, PPP2R1A, PPP2R2A, PPP2R2D, PPP2R5C, PPP2R5D, PPP2R5E, PPP4R2, PQBP1, PRAME, PRCC, PRDX2, PRDX3, PRKACA, PRKAR1A, PRKD1, PRKG2, PRMT1, PRMT2IP, PRPF3, PRPF31, PRPF38A, PRPF4, PRPF6, PRPF8, PSMA2, PSMA7, PSMB1, PSMC3, PSMC4, PSMC5, PSMC6, PSMD12, PSMD13, PSMD8, PSMD9, PSMG1, PTDSS1, PTDSS2, PTOV1, PTPN13, PTPN14, PTPRQ, PYGL, QSER1, QTRT2, RAB11FIP1, RAB11FIP2, RAB14, RAB21, RAB28, RAB2A, RAB3IL1, RAB3IP, RAB8A, RABEP1, RABEP2, RABGAP1L, RABGEF1, RABL3, RAC1, RAD50, RADX, RAF1, RAI14, RALB, RALGPS2, RANBP10, RANBP9, RAP2B, RASAL2, RASSF8, RAVER1, RB1, RBFOX1, RBL1, RBM14, RBMS1, RCE1, RCOR1, RDH10, RDH11, RFT1, RFX1, RFX3, RHBDD2, RIF1, RIOK1, RIPOR1, RMND5A, RMND5B, RNF126, RNF138, RNF2, RNH1, ROCK2, RPA3, RPGR, RPGRIP1, RPGRIP1L, RPL26L1, RPL32, RPRD1A, RPS13, RPS28, RPTOR, RREB1, RRP1B, RSPH9, RSPRY1, RTCB, RTKN, RTL9, RUSF1, SAAL1, SAMM50, SARNP, SART3, SAV1, SBNO1, SCML1, SCYL1, SCYL2, SDCCAG8, SDF2L1, SEC16A, SEC24B, SECISBP2L, SEPSECS, SEPTIN11, SEPTIN7, SERINC1, SESTD1, SETDB1, SF3A1, SF3A3, SF3B3, SF3B6, SH3BP4, SH3GLB1, SH3PXD2A, SH3RF3, SIGMAR1, SIPA1L1, SLC1A1, SLC25A4, SLC35E1, SLC35F5, SLC9C1, SLIT2, SMAD9, SMAP2, SMC1A, SMC3, SMC6, SMDT1, SND1, SNRNP200, SNRPB2, SOAT1, SOWAHA, SPAG1, SPAG16, SPAG5, SPAG9, SPRR2A, SRGAP2, SRM, SRP68, SRSF12, SRSF5, SRSF6, SSB, SSNA1, STARD13, STARD3NL, STEAP1, STEAP3, STIM1, STK3, STK4, STOM, STOML2, STRN, SUB1, SUPT16H, SUPT5H, SURF4, SYNCRIP, TANC2, TBC1D1, TBC1D25, TBC1D32, TBCD, TBCE, TBR1, TCTN2, TCTN3, TEFM, TEKT2, TESK2, TFB2M, TFPT, THADA, THAP11, TIAM1, TIMM10, TIMM17A, TIMM17B, TIMM29, TIPRL, TLK1, TLK2, TM9SF3, TMEM102, TMEM120A, TMEM120B, TMEM161A, TMEM184B, TMEM231, TMEM237, TNPO1, TNPO3, TOMM22, TOR1AIP2, TP53, TP53BP1, TRAF3IP2, TRAF6, TRAFD1, TRAP1, TRAPPC1, TRAPPC10, TRAPPC2L, TRAPPC3, TRAPPC4, TRAPPC9, TRIM11, TRIM32, TRIP11, TRPC4AP, TSC2, TSC22D3, TSG101, TSPYL4, TTC8, TTI1, TUBG1, TUFT1, TULP3, TXLNG, UBA1, UBAP2, UBE2D2, UBE2H, UBE2K, UBE2N, UBE3D, UFM1, UQCC1, UQCC2, UQCRC1, UQCRC2, URGCP, URI1, USH1C, USP15, USP21, USP46, UXT, VAMP7, VAPA, VAPB, VASP, VCL, VDAC1, VDAC3, VIM, VPS50, VPS51, VPS53, VTI1B, WASF1, WDR19, WDR24, WDR26, WDR35, WDR48, WDR62, WDR70, WDR83, WEE1, WHRN, WNK1, XPNPEP3, XPO4, XPO5, XPO6, XRCC4, XYLT2, YAP1, YEATS4, YPEL5, YWHAE, ZBTB21, ZFP36L2, ZMYND19, ZNF207, ZNF609, ZNF638, ZNF836, ZW10, ZYX
Column: ncomms11491-s4.xlsx-Supplementary_Data_file_3-Protein_A
Caption: Supplementary Data 3Significant, socioaffinity scored interactions. List of significant (FDR/FPR < = 0.1) protein interactions determined by analysis of socioaffinity. The separate terms for socioaffinity (SAij) are given as Spoke_ij, Spoke_ji and Matrix_ij; Interactions also seen in BioPlex or Intact are also given

Genes (926): AAK1, AAMP, AAR2, AARS1, ABI1, ACAD9, ACAP2, ACSL3, ACTBL2, ACTN1, ACTN4, ACTR3, ADCY6, ADISSP, AFDN, AFG2A, AFG2B, AFG3L2, AGAP1, AGAP3, AGMAT, AGPAT3, AHI1, AIMP1, AIPL1, AKT1S1, ALYREF, AMBRA1, AMOT, AMOTL1, ANK3, ANKMY2, ANKRD28, ANKRD34A, ANKS6, ANXA5, AP2B1, AP2M1, AP2S1, AP3B1, APPL1, ARAF, ARHGAP10, ARHGAP26, ARHGDIA, ARID3A, ARID3B, ARL3, ARL6, ARL6IP5, ARL8B, ARMC8, ARPC3, ARPC4, ASAP2, ATG16L1, ATG2B, ATL2, ATP2B2, ATP5F1E, ATP5ME, ATRX, B9D1, B9D2, BAD, BAIAP2, BBS1, BBS12, BBS2, BBS4, BBS5, BBS7, BBS9, BCKDHB, BDH1, BLM, BLOC1S3, BLTP3A, BLTP3B, BMAL1, BNIP1, BUB1, BZW2, CALM1, CAMK2A, CAMK2B, CAMSAP2, CAMSAP3, CAND2, CAPNS1, CAVIN1, CBS, CBY1, CCDC122, CCDC144A, CCDC150, CCDC154, CCDC28B, CCDC40, CCDC51, CCDC8, CCDC85C, CCDC88A, CCDC93, CCHCR1, CCNYL1, CCP110, CD2BP2, CDADC1, CDC16, CDC23, CDC25B, CDC25C, CDC27, CDH23, CDK11A, CDK16, CDK17, CDK20, CDK4, CDK5, CDR2, CENPB, CENPH, CEP120, CEP170, CEP290, CEP43, CFAP161, CFAP20, CFAP410, CFAP418, CFAP91, CGN, CHCHD2, CHCHD6, CHEK1, CHORDC1, CILK1, CISD1, CIZ1, CLASP1, CLASP2, CLASRP, CLINT1, CLOCK, CLTA, CLTB, CLUH, CMTM6, CNNM4, CNOT1, CNOT10, CNOT11, CNOT12, CNOT2, CNOT6, CNOT6L, CNOT7, CNOT9, CNP, COA7, COBLL1, COL14A1, COMT, COPS2, COPS3, COPS4, COPS5, COPS6, COPS7B, COPZ1, CORO1A, COX6C, CPNE3, CPSF6, CREBBP, CRNN, CRTC1, CRTC2, CRTC3, CS, CSNK1A1, CSNK2A1, CST6, CTNNA1, CTNNB1, CTR9, CTSV, CUL2, CUL3, CUL4A, CUL4B, CWC25, CXCR4, CYCS, CYFIP1, DAB2IP, DACT3, DCAF1, DCAF11, DCAF7, DCLK1, DCP1A, DCP1B, DCTN1, DCTN2, DCTN3, DCTN4, DCTN5, DCTN6, DDA1, DDHD1, DDX1, DDX20, DDX5, DENND1A, DENND4C, DEPDC1B, DGKE, DHPS, DHX30, DIABLO, DICER1, DIS3, DNAAF1, DNAAF10, DNAAF11, DNAAF2, DNAAF4, DNAJC13, DNAJC8, DNAJC9, DNM2, DNPEP, DOCK5, DOCK7, DRG1, DTNBP1, DVL3, DYNC1H1, DYNC1I2, DYNC2H1, DYNC2I1, DYNC2I2, DYNLL1, DYNLL2, DYNLRB1, DYNLRB2, DYNLT1, DYNLT2B, DYNLT3, DYRK1A, DYRK2, DZANK1, DZIP3, EAF1, EBF3, ECHDC1, ECHS1, ECSIT, ECT2, EDRF1, EFHC1, EFHC2, EFTUD2, EHBP1, EHD3, EI24, EIF2B1, EIF2B2, EIF2B3, EIF2B4, EIF2B5, EIF3CL, EIF3E, EIF3K, EIF4E2, EIF4ENIF1, EIF5B, EIPR1, ELOA, ELOVL5, EML4, EML5, ENAH, EPN2, EPS15L1, ERF, ERGIC1, ESF1, ESYT1, EXOC1, EXOC2, EXOC3, EXOC4, EXOC5, EXOC6, EXOC7, EXOC8, EXOSC2, EXOSC4, EXOSC7, EXOSC9, EZR, FAAP100, FAM110A, FAM110B, FAM53C, FAU, FBRS, FBXO30, FECH, FGD6, FKBP15, FLG, FMNL2, FOXJ1, FOXK1, FOXK2, FUCA1, FUZ, FYB2, GAB2, GALC, GAPVD1, GBA1, GCC2, GDI1, GID8, GIGYF1, GIGYF2, GIT2, GKAP1, GLB1, GLCCI1, GLI3, GM2A, GOLGA5, GOLPH3, GOPC, GORASP2, GPBP1L1, GPHN, GPHRB, GPI, GPS1, GRIPAP1, GSN, GYS1, H3-3A, HACD2, HAUS1, HAUS4, HAUS6, HCCS, HDAC1, HDAC2, HDAC4, HDAC5, HDAC7, HELZ, HMBOX1, HMG20A, HMMR, HNRNPUL1, HPRT1, HSF1, HSPA1L, HTRA2, IDH2, IFFO1, IFT122, IFT140, IFT172, IFT20, IFT22, IFT25, IFT27, IFT38, IFT43, IFT46, IFT52, IFT54, IFT56, IFT57, IFT70A, IFT74, IFT81, IFT88, IKBIP, IMMT, INPP5E, INTU, INVS, IQCB1, IQGAP1, IQGAP2, IQGAP3, IRF2BP1, IVL, IVNS1ABP, JUN, KARS1, KATNIP, KCTD3, KCTD5, KDM1A, KIAA1671, KIF13B, KIF18A, KIF1B, KIF1C, KIF2C, KIF3A, KIF3B, KIF3C, KIF7, KIFAP3, KLC3, KLHL7, KPNA3, KPNA4, KSR1, LARP1, LCA5, LCN2, LIMA1, LMAN1, LONP1, LONP2, LPCAT3, LPIN3, LRCH2, LRCH3, LRFN1, LRPPRC, LRRC47, LSM1, LSM4, LSM6, LSM8, LTV1, LUM, LUZP1, LZTFL1, MAEA, MAGED2, MAGI1, MAML1, MAP3K2, MAP3K21, MAP7, MAPKAP1, MAPRE1, MAPRE2, MAPRE3, MARF1, MARK2, MAST3, MB21D2, MBD2, MBOAT7, MCC, MCM2, MCM3, MCM4, MCM6, MCM7, MCU, MED15, MED4, MELK, METTL9, MFAP1, MICALL1, MICU1, MIPOL1, MKLN1, MKS1, MLST8, MMADHC, MNS1, MORC3, MPC2, MRE11, MRPL12, MRPS25, MRPS28, MRPS31, MRPS35, MTA2, MTARC1, MTFR1L, MTOR, MTPAP, MUC5AC, MYBBP1A, MYCBP2, MYL6, MYO19, MYO1E, MYO5B, MYO7A, NADK, NAF1, NANS, NAT14, NAV1, NCAPG2, NCAPH2, NCKAP1, NCKAP5L, NCLN, NCOA3, NDEL1, NDUFA9, NDUFS1, NECTIN2, NEDD1, NEFL, NEFM, NEK1, NEK4, NEK7, NEK8, NEK9, NET1, NEURL4, NF1, NFKBIL1, NHERF2, NISCH, NKTR, NME7, NME8, NMT1, NOMO1, NOPCHAP1, NPHP4, NRF1, NTPCR, NUDC, NUF2, NUFIP2, NUMB, NUMBL, NUP107, NUP50, NUP88, NXN, OCIAD1, OCRL, OFD1, OGT, OIP5, OLA1, OSBPL1A, OSBPL6, OXA1L, P4HA2, P4HB, PA2G4, PACRG, PACS1, PAFAH1B1, PAFAH1B2, PALD1, PAN2, PAN3, PANK2, PARD3, PATZ1, PCARE, PCGF3, PCGF5, PDE5A, PDE6D, PDE8A, PDE9A, PDF, PDHB, PDIA3, PDLIM1, PDLIM7, PDRG1, PDZD11, PFKP, PFN2, PGM3, PGRMC2, PHF21A, PHKG2, PHLDB2, PHLDB3, PI4KB, PIBF1, PIH1D1, PIK3R1, PIP4P1, PIP4P2, PITRM1, PKN3, PLEC, PLEKHA5, PLEKHA7, PLK1, PLS3, POLD1, POLL, POLR2E, POM121, POM121C, POMK, POMP, POSTN, PPFIBP1, PPID, PPIP5K2, PPM1H, PPP1CA, PPP1CB, PPP1R10, PPP1R11, PPP1R12A, PPP1R13L, PPP1R2, PPP1R7, PPP1R8, PPP2R1A, PPP4R2, PPP4R3A, PRCC, PRDX2, PRKCI, PRKG2, PRMT1, PRMT2IP, PRPF3, PRPF31, PRPF38A, PRPF4, PRPF6, PRPS2, PRRC2B, PSMD6, PSMD7, PSMD8, PSMD9, PTOV1, PTPDC1, PTPN13, PTPN14, PTPRG, PTPRQ, PXMP2, PXN, PYGL, QSER1, RAB10, RAB11FIP2, RAB39A, RAB3IL1, RAB3IP, RAB6A, RAB8A, RABEP1, RABGAP1L, RABGEF1, RAC1, RAF1, RALB, RALGPS2, RANBP10, RANBP9, RASAL2, RB1, RBL1, RBM14, RBMS1, RCOR1, RDH11, REEP3, REEP4, RELCH, RFC4, RFX3, RHBDD2, RIF1, RIN1, RIOK1, RMND5A, RMND5B, RNF2, RNF214, RNGTT, RNH1, ROMO1, RP2, RPA1, RPA2, RPA3, RPAP3, RPGR, RPGRIP1, RPGRIP1L, RPL26L1, RPL32, RPP25L, RPRD1A, RPS19, RPTOR, RRP1B, RSPH10B, RSPRY1, RSRC1, RTCB, RTKN, RTL9, SARNP, SART1, SART3, SAV1, SBNO1, SCAMP3, SCD, SCML1, SCO1, SCYL2, SEC23IP, SEC24B, SEPTIN11, SEPTIN7, SERINC1, SESTD1, SETD5, SF3A1, SF3A3, SH2D4A, SH3BP4, SH3GLB1, SH3PXD2A, SH3RF3, SHMT2, SHOC2, SIPA1L1, SKP1, SLC25A29, SLC35F5, SLC35F6, SLC7A11, SMAP2, SMC1A, SMC2, SMC3, SMC4, SMU1, SMYD2, SNAP29, SNAP47, SNAPC1, SND1, SNRNP200, SNRPB, SNRPD1, SNRPD2, SNRPD3, SNRPG, SNX27, SNX33, SNX9, SOAT1, SORL1, SOWAHA, SOX4, SPAG1, SPAG5, SPAG9, SPATA7, SPIRE1, SPRR2D, SRGAP2, SRP68, SRSF12, SRSF3, SRSF6, SRSF7, SSBP2, SSNA1, SSRP1, STARD13, STK4, STOM, STRN, STT3B, STX18, SUCLG1, SUPT16H, SUPT5H, SYDE1, TAF6L, TANC2, TARBP2, TBC1D1, TBC1D25, TBC1D32, TBC1D4, TBCD, TBCE, TBK1, TBKBP1, TCHP, TCP11L1, TCTN1, TCTN2, TCTN3, TEFM, TEKT2, TESK2, TF, TFB2M, TFPT, THADA, THAP11, THEM6, TIAM1, TIMM10, TIMM29, TIMM9, TLK1, TLK2, TM9SF2, TMED1, TMED4, TMEM102, TMEM120A, TMEM120B, TMEM41B, TMX1, TOR1AIP2, TP53BP2, TRAP1, TRAPPC1, TRAPPC10, TRAPPC2L, TRAPPC3, TRAPPC4, TRIM56, TRIP11, TRPC4AP, TTC21A, TTC21B, TTC8, TUBA3C, TUBB1, TUBG1, TUBGCP4, TUFT1, TULP1, TULP3, TXLNA, TXNDC5, UBAC2, UBAP2, UBE2D2, UBE2H, UBE2K, UBE2N, UBE2V1, UBE2V2, UBE3B, UCK2, UFM1, UGGT2, UNC119, UNC119B, URGCP, URI1, USH1C, USH1G, USP15, USP21, USP8, VIM, VPS45, VPS4A, VPS50, VPS51, VPS53, VSIG8, VTN, WBP11, WDCP, WDR19, WDR20, WDR24, WDR26, WDR35, WDR5, WDTC1, WEE1, WNK1, WRN, XIAP, XPNPEP3, XRCC4, XRN2, XYLT2, YAP1, YEATS4, YME1L1, YPEL5, YWHAE, ZBTB21, ZC3HAV1, ZFTRAF1, ZMYND10, ZMYND19, ZNF143, ZNF146, ZNF207, ZNF638, ZNRF1, ZNRF2, ZRANB2, ZYG11B
Column: ncomms11491-s4.xlsx-Supplementary_Data_file_3-Protein_B

Genes (216): AHI1, AIPL1, ANKS3, ANKS6, ARL13B, ARL3, ARL6, ARMC8, B9D1, B9D2, BBS1, BBS10, BBS12, BBS2, BBS4, BBS5, BBS7, BBS9, CALM2, CAMK2A, CBY1, CC2D2A, CCDC28B, CCDC40, CCP110, CDC23, CDH23, CDR2, CEP170, CEP41, CEP97, CFAP161, CFAP20, CFAP251, CFAP410, CFAP418, CFAP52, CFAP61, CFAP91, CIB2, CILK1, COPS8, CSPP1, DCAF7, DCTN1, DCTN2, DNAAF1, DNAAF11, DNAAF19, DNAAF2, DNAAF3, DNAAF4, DNAI1, DNAI2, DNALI1, DRC2, DYNC2I1, DYNC2I2, DYNC2LI1, DYNLL1, DYNLL2, DYNLRB2, DYNLT1, DYNLT2B, DZANK1, DZIP1, E2F4, EFHC1, EFHC2, EXOC1, EXOC2, EXOC3, EXOC4, EXOC5, EXOC6, EXOC6B, EXOC7, EXOC8, FAM161A, FOXJ1, FUZ, GID8, HSF1, HSPA1L, HSPA5, HYLS1, IFT122, IFT140, IFT172, IFT20, IFT22, IFT25, IFT27, IFT38, IFT43, IFT46, IFT52, IFT54, IFT56, IFT57, IFT70A, IFT74, IFT80, IFT81, IFT88, INPP5E, INTU, INVS, IQCB1, KATNIP, KIF3A, KIF3B, KIFAP3, LCA5, LCA5L, LZTFL1, MAEA, MAK, MAPRE1, MAPRE2, MKKS, MKLN1, MNS1, MYO7A, NEK1, NEK4, NEK7, NEK8, NHERF2, NINL, NME7, NME8, NPHP3, NPHP4, NUDC, OCRL, OFD1, PACRG, PACS1, PAFAH1B1, PCARE, PDZD7, PIBF1, PLK1, POC1B, POLL, PPP1CA, PPP1CB, PPP1R7, PPP2R1A, PRDX2, PRPF31, PRPF38A, PRPF6, PTPDC1, PTPRQ, RAB28, RAB3IP, RAB8A, RAC1, RAF1, RALB, RANBP10, RANBP9, RFX3, RIBC1, RIN1, RMND5A, RMND5B, RP2, RPGR, RPGRIP1, RPGRIP1L, RSPH9, SDCCAG8, SPAG16, SPAG5, SPAG6, SPATA4, SPATA7, SPEF1, SSNA1, STEAP3, STOM, TCTN2, TEKT2, TMEM107, TMEM231, TMEM237, TRIM32, TTC21A, TTC21B, TTC8, TTLL1, TUBB4B, TULP1, TULP3, UBE2K, UBE2N, UNC119, USH1C, USH1G, VANGL2, VAV1, VHL, VIM, WDR19, WDR26, WDR35, WDR47, WHRN, XPNPEP3, YPEL5, YWHAE, ZMYND10, ZMYND12
Column: ncomms11491-s2.xlsx-SF-TAP_tagged_proteins-entrez_genesymbol; ncomms11491-s10.xlsx-Baits-Protein; ncomms11491-s3.xlsx-tap_purifications-1_Symbol
Caption: Supplementary Data 1SF-TAP constructs used for purification of protein complexes. List of clones used for expression and subsequent SF-TAP purifications

Paper: PMC4869170 (part 1 of 2)
